Source: Rummagene, which extracts columns of genes from supplementary tables. Genes are given as human symbols even where the study used another organism, and not in the table's order.

Genes (1848): MVP, CCP110, ATF5, NEB, MED17, RABEP2, REPIN1, OTOG, TYW2, CBX5, AURKB, EZR, POU4F1, BLTP1, TENT4B, SGCA, MOGS, OVCH1, CREB3L1, SPAG17, ATP8B4, PROX2, SNAP91, FOXD4L6, KICS2, PIK3R6, DCLRE1C, PCTP, WASHC2C, TMEM243, C6, SPEN, MFAP3, CGAS, HPSE2, GPSM2, KALRN, KYAT1, PPFIA2, ZNF568, OR2M5, ZNF700, TBXAS1, ABCA13, METTL5, TTF1, PDS5A, ZNF564, ZNF148, KREMEN2, TTN, ABCA4, PCDH7, TDP2, CLEC4G, CAMSAP3, QTGAL, SCIN, TBP, NBEAL1, CLIC6, OBSL1, PDE11A, ORC2, ENTREP2, ABI3BP, ZNF579, PSME4, SYT1, PITPNM2, PLEKHO2, FASN, SLC35D2, IFT46, SULF2, TTC34, OR1G1, DCTN4, OR2D2, PIBF1, APOB, PCDHA4, SNED1, ANKMY1, HPS5, KRTAP4-1, ITGA6, FOXD1, PCNT, TTF2, SLC18A1, PRR35, SETD1A, WDR27, PRDM10, SMOC2, KCNU1, CEP85L, MAST4, OR2L8, CDKL5, ZNF490, TRPC7, ADAMTS8, COG2, PHLDB1, YAP1, RUNDC3B, BTBD17, NAE1, ANKRD30B, TTC16, EIF4B, STAG1, PRAMEF4, PRAMEF2, MSH3, APOBEC3D, TMEM220, HCN3, RHBDF2, MBD5, PHETA1, SERPINA10, NDUFS4, AHNAK, GORAB, FHOD3, F5, RNPS1, RBL1, NRP1, ABHD12B, RIN1, SPTBN5, REST, CCDC88A, STIM1, SLC6A17, ZNF669, SERPINI2, TAOK2, RETREG3, AASDH, AHNAK2, RAB3IP, NCOR1, HMGCR, CSRNP3, ZNF16, ATP2B1, ZNF682, NNT, FZD1, ATP6V1G3, MLXIPL, KSR2, CRTAC1, MAP10, ZNF253, DISP3, MMUT, CATSPERB, CWF19L2, RFWD3, MBOAT2, PLD2, PARP3, PSMA3, PIGW, MRPS31, SERPINB8, TSR3, OR52B4, ARHGAP10, ITSN2, SMC6, FCMR, CAMTA2, C2orf42, GTF2I, PCDHB4, RAD51AP2, EPPK1, ACOT6, GDA, LIMK1, ATP5F1D, MRGPRE, ZNF665, PKD1L1, CHD9, ZNF595, MBD3L2, TNFAIP1, COMMD10, TRIM22, EHBP1L1, POMT2, MROH1, POLM, RSPH6A, UBXN11, ODAD4, P3H2, ZNF25, SLC37A2, LIPH, ONECUT1, EEA1, CD79A, KIRREL3, CNOT6L, GRIN2A, ANGPT1, ZFP82, EMC9, RBM48, MEGF10, CCNA2, BEND7, GSX1, FKBP8, TRMT9B, SPDYE3, FABP7, FANCC, RPS6KL1, ZNF492, LOXHD1, TGS1, PIK3R1, SDR42E1, NPY2R, GDF5, KIRREL1, FIBIN, PAFAH1B3, APOA1, MUC6, SLC16A8, ACAN, SNX16, GPR156, TXNRD2, PPP2R2B, TRMT5, AXIN1, NUP98, PCARE, LTF, CEP128, CASP8AP2, MS4A18, ANKRD17, NEIL3, PTPN21, PRSS38, FER1L5, CPA4, ADGRG1, HHAT, KIF16B, DST, TNC, PRR11, SDK2, MSH6, PCNX2, ZMYM4, GOLIM4, CLIP2, FAM180B, FAM110C, ARSF, SND1, TBCD, ST6GAL2, TOR4A, TRIM5, AGAP2, GLT8D1, FBXO39, AGO4, OR8D4, DMD, RAB18, B3GALT5, FAM177A1, C6orf118, OR2T33, USP17L4, KRTAP10-9, C3AR1, BIRC5, ITPA, ZFAND4, MAP3K5, KIF21B, TXNDC2, CXCL17, TGOLN2, IGFLR1, FSBP, ATG2B, EPHA10, LTBP4, MANBA, DNAH8, PDE6B, KRR1, PAXIP1, RAG2, HOXA4, PLEKHA4, UPF2, FANCI, MAGI1, SRCAP, CACNA2D3, BCL11A, XPNPEP3, ZFC3H1, SMC1B, ZNF721, WDR87, HFM1, ZNF169, TMED1, CCNL2, TMEM132B, CEP126, NOL4L, MYO15A, TMEM52B, HDGFL2, NBPF1, MRPL17, PSTPIP1, STAT6, ATG9B, COL24A1, RASA1, TGM5, ADGRV1, YES1, GSR, CNNM2, ERICH1, LRTM3, CD1C, USH1G, LILRB1, SUCO, CCNT1, CHTF18, SLC8A2, HSPBP1, CNTF, DCPS, CNNM1, ZNF679, PCDHB13, AMZ1, PERM1, TTC12, ZNF3, PLXNA2, TASOR2, TONSL, CHAT, CCDC102A, DDX3Y, DHRS7, SS18L1, CD2AP, ZNF57, CFAP91, CHRD, DCHS2, PRIM2, MEGF8, DNAI3, RNF123, PPIAL4G, RNF17, ERCC6, RFX1, TMEM67, SYNPO, IGDCC3, USP17L20, ZNF180, PILRA, CBLB, SLC45A1, CHSY3, MUC3A, PLB1, MUC17, ABCB4, PHKB, MBD4, FNDC1, DTX4, KIF1C, PDE4DIP, ATF7IP2, TBK1, RYK, DMXL1, ALPK1, SNX33, SAA2-SAA4, LBR, ATP10B, RELA, VAX1, MYO18B, TSPAN8, PIEZO1, CLHC1, ZYG11B, TTC39A, KIF21A, LILRB5, C1orf162, PLA2G2D, F3, SH3PXD2B, CTAGE9, KRT20, TPO, ALG14, CIMIP2A, SHPK, NLRP4, PCDHB2, SAXO2, SELL, TBC1D4, FAM234A, MLH1, ARHGAP9, FOXP2, STAB1, BCKDHB, OTULINL, ZWINT, EGFLAM, PRAMEF10, RBMS2, LGR4, ZBTB44, ANKRD2, MUC16, LRP3, ALDH3A2, WDR35, CIMIP7, RBM15, DKKL1, LEAP2, NUP160, TMPRSS5, HSD3B1, ZNF860, ZNF717, STK32C, DENND5B, ANKRD20A1, ZNF433, COL6A3, SMARCA4, MAGEL2, MROH8, MSN, ASB14, PPFIBP1, ZBTB21, SYT17, ABTB3, PKHD1, CC2D2A, TSPAN1, CLEC18B, ZNF648, CFAP221, RPS21, ZFYVE1, PLEKHG6, ZNF83, OC90, CDH17, TMF1, VAX2, NSD1, AARD, HNF4G, TIE1, ALDH1B1, ZNF675, HTR3B, CPLANE1, NPL, DOP1B, DMBX1, HNF4A, NUP153, GOLGA6L2, ZNF341, SMC4, GEMIN2, BDP1, CD274, SCN11A, RGS21, UNC79, CIMAP1D, DPYD, LRRIQ3, DRC4, JMJD7-PLA2G4B, CFAP65, SNX24, CDHR1, TMEM132D, ZBTB8B, KNTC1, ERFE, MMP20, TCF4, THAP9, SNX31, KLHL40, IL21R, NUP210L, ZNF277, OTOF, ACMSD, SLC8A3, TMEM207, CENATAC, CFAP44, DMAC2L, AKNAD1, PLCB2, PPRC1, DHRS12, SLFN14, PNN, ASB18, MAMDC4, ZFHX2, NCKAP1, GOLGA6L6, IRX4, ATP8B1, UTP20, ADGB, IFT52, INPP5D, ARHGEF17, PRB1, PIK3R4, SFTPB, IP6K3, SKAP2, FUT1, PACSIN2, TBC1D32, ASTN2, COL17A1, SEZ6, LILRA2, EMP2, ANKRD50, SHCBP1L, SPATA3, MND1, AQP5, HYCC1, ANKRD36C, MTF2, EVI2A, BTNL9, TRIM64B, SHANK1, PRSS55, TRPM5, PKP1, IL22RA2, AP3B2, SUCLG2, RP1L1, ZNF709, DLL4, TEKT5, ELOA, PRKG2, PRB2, CCDC39, GSDMD, KRTAP16-1, HMCN1, GPLD1, RAD54L, CCR4, GALNT14, HORMAD1, EMILIN3, TRPV4, SLC5A9, KRT32, SSBP4, SLC12A2, MAPK8IP3, ITGA9, ABCA9, FABP2, RPGRIP1, CFAP20, ZDHHC12, SEC61A1, SLC6A2, NRAP, CHLSN, CNOT3, CC2D1A, MFGE8, GATA5, MYO1F, SLC9B1, FNBP4, LRIG3, EPS8L3, ABCC9, ADGRL1, E2F4, PPP4C, PAMR1, AK7, ASPHD2, NFXL1, NEDD4L, MYH2, ENPP7, IFIT1B, RTN4RL1, ANKRD23, INMT, NANOG, ZNF98, DIPK2B, PTS, CFAP418, OR10W1, CGB2, USH2A, MYCN, EPHB4, SLC38A7, SLC2A2, DENND4B, UBR4, FOXD4L3, TBX1, CASS4, CPNE1, UNC5B, TIMM10B, TRPC3, NDUFB9, SNX14, STAB2, SI, HSP90AA1, USP15, LAMA1, MS4A12, MAP2K4, PKN1, IKZF1, UGT1A3, COPS4, WFS1, BRME1, OR4F21, KDM3A, SLC5A2, ARHGAP28, ERCC6L2, MPP2, TG, SMG1, SEZ6L, PYGO2, CAD, NPHP4, ARHGEF10L, ZNF862, KIAA1614, STARD9, PNMA1, PELP1, ZC3H4, KIAA0040, ZNF274, LAMA5, DNAH7, ZNF208, ZNF737, ZFP30, LYRM2, AKT3, ZYG11A, ADAMTS19, MAPK15, CHAMP1, ICA1L, C1orf116, SYNE1, TMEM132A, ZNF517, MPC2, SCN1A, SPATA31H1, RETSAT, MICU3, CDH1, SUZ12, SLC25A13, CLEC16A, NRG2, WFIKKN2, PRODH2, L3MBTL3, SMPD1, SOX6, CLIC3, DNAH12, MICAL3, PPP1R12C, VPS11, RFX7, BHLHE23, KCNC4, ARL16, SLC4A8, SETX, ELK4, MRPL58, DENND6B, PRKDC, IPO8, CMA1, IGF2R, ZNF841, EPX, HIP1R, STK11, CEP70, GLCCI1, PSG8, SLC26A3, CCT5, HEATR1, CBARP, ADRA2C, REEP4, SLC7A7, TGM7, EHMT1, GPATCH2, POLK, RAB13, COL16A1, CCRL2, NARF, ZNF726, PHLPP1, SLC39A3, STARD8, EPS8L2, CDC42BPA, PDS5B, GEM, ZNF814, ADCY3, ZNF248, DNAH3, STAT4, TLR1, CFAP43, BRSK2, KAZALD1, PLOD3, NBPF8, OR4F17, SBSN, NIN, ATP6V0A1, MGRN1, PRB3, USP22, LDHD, MAGEB1, FER1L6, PLIN4, GDF2, PCDHB8, RAB44, CSMD1, SFTPA2, ADAM10, ADRA2A, ZNF729, YEATS2, LYPLAL1, OPRD1, HERC5, PTBP3, TTC21A, CCDC191, MYOM1, PLA2G6, PRB4, SOS2, ZNF254, PPT1, MANEAL, NCAPG2, PHLPP2, USP17L11, NBAS, ANKRD36, MARCHF6, DSC3, HSD11B1, GOLGA6L10, ALDOB, ZNF304, CENPB, FSCB, ACTR10, HJURP, CEP104, HAO1, LDHC, ARSD, ARHGEF5, CFAP206, CDC42EP1, CHRNB4, F12, BTNL8, RYR3, ARAP2, GOLGA3, SLC22A2, INPP4B, CD163L1, CCDC148, ARHGAP22, NHERF4, TUBA3E, HLA-DRB5, AAK1, DNAH9, DNAH2, CCDC102B, TAF7, TPRN, IGFN1, HEMK1, RPL29, IL1RAP, ZNF664, ADCYAP1R1, EIF3L, ADAM32, USP53, AP1G2, NCF1, SLC22A7, U2SURP, NLN, KLHL18, SLC25A16, YAE1, TCHH, ZNF267, LAMB2, VGLL2, BTN2A1, ZNF548, SACK1H, PACSIN3, MCHR1, FSCN2, ADCY1, DZIP3, TRIOBP, ZNF154, LMF2, SLC28A2, TRPM2, IL18RAP, PHF14, CRYBG2, PKD1L3, SLC4A9, PALM2AKAP2, FDFT1, MAP4K3, SLC22A25, BDH2, IGSF9B, DARS1, UBQLN1, SOD2, KHDC3L, PIGG, IARS1, PRDM15, FAT4, PMFBP1, KEAP1, GTF2IRD2, FBN2, DMBT1, CCDC88B, NLRC3, SENP1, IMPA2, GRK4, ZNF239, PRKACA, WDR83, ZNF844, CENPE, UBA1, SLCO1B3, SPDYE5, ABCC11, BCAT1, DCAF17, GLIS2, COG6, MKRN2OS, GAL3ST2, MAP3K19, NCAM1, DOCK5, TRIM66, ETFB, IQCN, ADCYAP1, PIGU, GDF9, LACTB2, HRNR, FXYD4, GRPR, STK3, CNTRL, LPAR6, NAALADL2, ZDHHC17, LRRC47, SOX8, TMEM123, PNMA8B, MUC15, BORCS8-MEF2B, C5, NAA50, HGD, CD7, AK9, OR8A1, OR52A5, NPIPB6, ADORA3, OR5B3, TNRC6A, CDC23, GMIP, CCDC61, SRSF10, C6orf163, XRCC4, FNDC7, MORC3, CLMN, SHANK3, CAP1, RPTN, ELN, ITGB4, UNKL, PRSS27, DMTF1, CLPTM1L, PAPLN, PSMD5, USP34, CAPN14, BTAF1, GDNF, FEZF2, TMEM200C, OR51A7, SQOR, DPF3, YIF1A, PKP2, UHRF2, ABL2, ADAM28, OR9Q2, PRRC2B, CASKIN2, KRTAP5-10, TADA3, ZNF783, HIF1A, PLCB4, CDC27, IFNGR1, TIRAP, CASP6, DAPK2, ECI2, GALNT5, BRINP3, ALDH18A1, TPRA1, WRAP53, SLC6A13, GCG, HAPLN3, TBX15, FRY, PMF1, FBLN7, CACNA1C, PRAMEF27, MYO18A, TMEM131, FOXN4, CCNP, JADE1, ZNF708, ISLR, GAB2, EML1, ZBTB11, FBXW4, CEP192, GOLGA6L22, FRAS1, NAA25, ZNF92, TES, PEG3, ACRBP, ZNF692, GPR84, ADAD2, WASL, HELZ2, SLC37A3, PTGR2, TRA2A, FAT3, FAM170A, SLC5A5, DOCK4, CYFIP2, NBPF10, DCT, SFMBT1, PLEKHG7, TTYH2, KLKB1, HTR3D, CERK, PTPRQ, YARS2, ZWILCH, DDHD1, ITIH2, DDX55, SAPCD2, DAO, CLIP3, SLC27A2, KRTAP5-8, IL23R, SERINC2, C10orf71, RASGRP2, OR6B3, PIEZO2, PIK3AP1, KCNA10, MGAM2, RBP3, EMILIN1, UCN3, TTC6, COPB1, ZC2HC1C, ALOX15B, RBM26, NBPF15, MIEF2, RLF, NUDT15, SZT2, ANKDD1B, OSBPL2, FANCA, CCDC116, NKX2-8, SULT1A1, TSPEAR, SLC9C2, SRRM5, ZNF491, MYH4, FAM86B2, PLCD3, OXSR1, SF1, TJP2, OR7E24, NCKAP5, MAP3K3, FLYWCH1, ROS1, MYL11, EP400, PNMT, MYOF, FMN2, NDUFV1, QRFPR, PCDHA2, TASOR, MEN1, NBPF20, IFT172, CAT, NELFCD, SPATA31C2, DOCK8, MAK16, RNASEH2B, GARIN1A, FCRL3, LRRK2, ZNF283, RIF1, MAP6, ZNF497, CTSA, TSPAN16, ZCWPW1, ZNF880, WWC2, ERBIN, ARIH1, TEX14, PRDM9, CLCA1, CCDC13, LMF1, VPS13C, PLPP1, CACTIN, MUC2, ZGRF1, FAM186B, SLC39A12, USP6, ZDHHC11, TNS1, SLC26A11, TECPR1, CIROZ, PRPF40B, CCDC30, FGF2, ZNF527, NALF1, CNTNAP2, APOL4, CENPT, ANTXR2, GUCY2D, ASAH1, SAMD4B, RASL11B, TET1, HELZ, IQSEC1, PBXIP1, KRT10, ADCK5, WNK4, RIMS2, ERICH6B, TMEM235, OPLAH, ZNF79, RECQL, CHL1, CNOT10, PCDHGA7, HNRNPH1, OAS3, ATF7IP, CPEB3, PRAMEF11, FAM117A, MCM2, CACNA1E, OBSCN, ZNF175, TENM3, ACP7, USP36, EDEM3, CCNI, CD1D, PIAS1, RPS6KB2, SCN4A, DNAH11, SEC23IP, ENDOV, HEXIM2, RGPD4, SEMA6C, EXD1, ALOX5, FAM47E, IVD, NCOA6, PLEKHJ1, EIF4E, REEP3, P2RX5, SCRN1, FLT3, SLAMF8, GLB1L3, WNT9B, NOMO1, LPCAT2, MARK3, CUBN, SLX4, USP8, BICC1, NOS3, OPTC, INO80D, OR1S2, ACTR3, GNPTAB, NOC3L, DLX6, ZNF431, STX8, HECTD1, RDH5, NFATC1, PRR36, OGFOD1, EXOC6, SNRNP200, DGKQ, KDR, KCNAB1, DDX31, COL6A1, EXOC3L1, TMEM232, PRKAR1B, PCCA, FAM120B, PCDHGB4, BSDC1, RPGR, GRIN2C, TARS3, ADAMTSL3, FBXL17, MYH1, SRRM2, ALMS1, SLC19A2, COASY, SNX32, HYI, CEP164, BPIFB3, SLC35G4, SLC44A3, MIPEP, ATP2A1, NBPF9, ALOX15, GRIN3A, TMOD1, FHIP2B, GAREM1, FNDC3B, WHRN, OFD1, FBN3, SYNM, PTPRJ, PATL1, AXIN2, SLC5A11, SIGLEC12, CCDC15, KIAA0753, CSHL1, ABCA12, SURF6, PRAM1, MYB, ZNF488, ZNF211, PPP2R2C, DENND1B, TRDN, KMT2D, NR2E3, PET117, FRMD5, ERVV-2, RIMBP3, CCDC158, EFR3A, DMXL2, POGLUT1, FUT7, ATN1, KLHL28, ITGA7, ZNF623, DNM2, ZFHX3, C19orf44, CAPZB, ARSA, NOTUM, MEFV, POTEH, ZNF469, GOLGA8O, PSMB4, NOTCH3, IL27, ZC3H7A, ARID5A, FYB2, ZNF845, TPCN1, ARHGEF10, SCRN3, FUT4, FGD6, MCL1, KLHL14, SIX5, SAMD11, NUGGC, IQCF6, CSMD3, PRAMEF19, IVL, ARAP3, CHRNA10, GSDMB, PPP4R1, ZC3H6, ENTREP3, MAST2, CASR, CFAP100, SSTR4, PID1, UNC5CL, RIPOR1, ATP8A2, ITPR1, MYO7B, SLC17A5, LRP1B, ZNF99, NAPB, IQCE, TAS2R4, GAPDH, DOK7, MROH2A, GOLGA8M, EIF4G1, ADARB1, CHIT1, COL6A6, BUB1B-PAK6, IL31RA, ANKRD28, FYRD1, FAM86B1, EVC, DGKH, URB2, NAGA, TMEM150A, DNAH1, PKDREJ, DAB1, PCDHGA10, CCDC138, NHSL3, MAP1A, RIMBP3B, MAPKAPK5, KRT16, SPDYE1, SON, AP5Z1, ZNF91, SLC13A2, MORC2, PARD3, SYT3, ALDOA, ONECUT3, MUC19, WNT9A, PZP, THSD4, CFAP184, TDRD9, CACNA2D1, PCDHA3, PRR5, CYP2C8, ZNF135, PTCH1, TNIP3, NACAD, CALCOCO2, ANKS6, ZNF100, IFIT3, TBX3, C16orf46, BRMS1L, DDX59, FOXRED2, MTO1, WDR6, LMAN1, KCNN2, GRTP1, RABL6, PCDHGA9, LDLRAD4, PSG4, EFHC2, PLXNB2, SLU7, ACP4, UPF3A, PLAAT5, GIT1, PRG4, TTLL10, KCNT2, ACO1, LMOD2, HEXB, FUCA1, CFAP73, LAMC2, COL12A1, RGS11, MAGI3, DPYSL2, MLLT10, JAM3, SRRM1, CYP26B1, BRCA2, BBS9, NIBAN1, ZBED4, NUPR1, GZMA, LAMB4, MAML3, DKC1, NDUFAF8, RASGRP4, ARRDC4, VPS16, ZNF728, ANKRD30A, MATK, TMC5, NR4A1, TAS2R19, SLC25A10, PLD3, CLPB, REC114, CCNO, FILIP1L, XIRP2, OSBPL9, DGLUCY, MYH7B, TC2N, GUCY1A2, IFNA14, CXorf58, ZNF347, VPS4A, SDE2, COX10, LRRC37A3, DCST1, NIM1K, ATP9B, FCGBP, PKD1, RFC1, CNTNAP4, ARHGEF35, MYOM3, SEMA4B, ZNF302, CXXC4, GOLGA1, OR52I1, C6orf132, ACACB, KIAA0232, DNHD1, PIP5K1A, MYO1C, ZNF432, SOX13, FAM25C, NPIPA1, GRIN1, FCRLA, RGS22, TXLNB, SLC22A10, CFAP53, ZNF160, TMC2, AMACR, POM121, SERPINA4, ADAMTS13, RPUSD3, PIGO, ITGA2B, WDR90, AOX1, LILRB4, CALML6, M6PR, HSPG2, DIMT1, OXCT1, PLEKHD1, CRNN, AGAP9, PLEKHB1, MT1H, GOLGA6L1, RTN4, CDCA2, MUC5B, DCST2, DLX4, DCLRE1B, PRAMEF13, RASEF, POTED, TPSG1, KARS1, CALML4, DCAF13, PACRG, TBC1D10A, ASAP3, KIAA0586, OPN4, ZNF318, MED16, COL7A1, CLCA4, RXYLT1, KRTAP10-6, LILRA1, RASGRF2, COL3A1, NLRP1, ENAH, HEATR5A, C1orf56, PHGR1, PCDHB16, HNRNPK, LRRC74A, SLCO2A1, PCDHB7, TRPC1, ZCCHC3, ZNF43, MUC12, BPIFB4, CD109, CEP89, AMPD1, USP24, RTTN, REEP6, PEX16, DUOX2, CRTC2, HTR2B, EBF2, TSC2, UBA2, PDK4, ME1, TPRX1, LMAN2, TGM2, AHDC1, TBC1D1, DNAJB6, SIDT1, TAF15, APBB1IP, USP44, AANAT, SCNN1D, ZAN, TTC14, ABCB1, ALK, LRRN4, MCTP2, MDN1, MYBPC2, EMC3, MARF1, PRKAR2B, IGFALS, LAMB3, P2RY14, LIAT1, GJB4, NAA35, CHIC1, OR9I1, FLG, TROAP, NR1D2, FRMPD1, NEFM, VTN, HIP1, ZNF74, USP39, FAM186A, ZNF563, TIGD4, TUBA3D, ADAMTS6, OGA, BPI, EFCAB6, GEN1, TIMCC, TMEM198, SYT7, COL11A1, TRAK1, ACAP2, SYT16, ATP2B2, EXOC3L4, IL27RA, AOAH, PGLYRP1, MTUS2, DBR1, CDK8, CSTF3, DBH, SCLT1, TDRD7, CEP112, PPP6R1, ARFGAP2, GOLGA6L4, POU6F1, USP1, RNF13, ITPRID1, NXPE4, LZTS2, IDH3A, VILL, SLC26A9, SLC25A23, ZNF493, STAR, SMC2, HEATR4, ADAMTS20, C16orf96, ARRB2, DDX51, CDC14A, SPAG9, ITGAX, OR5H14, PTP4A3, FAT2, SEC16A, KRTAP9-4, MYO7A, ALDH3B2, CTAGE4, LRRC14B, TREML4, SC5D, RTRAF, LRRC36, LAT2, CAPS2, SAFB, ADPRM, SPDYE6, PRAMEF1, FAH, HIPK3, ZNF266, CCDC88C, GABRA4, PLEKHF1, PPP1R26, SYNJ2, GJA9, OR2AT4, PAX4, SUPT6H, THNSL2, ESPNL, CTPS1, ART4, STK33, MMP26, IRAK4, LHFPL2, IGSF9, INPP5E, FBXL22, ZSCAN18, MUC7, SANBR, ITGAM, DNAJC16, PROSER3, PYGB, SPPL2B, EIF2AK4, TNK2, ZKSCAN8, TRIM3, MYO3A, SLC17A1, ZNF559, ZNF678, CAPN5, ECSCR, VAV3, ZFYVE9, C12orf43, ADGRG2, ALDH1L1, MROH7, ZNF430, NCAPH, DNAAF5, ABAT, OGDHL, ROBO3, ZNF598, ALDH5A1, LHX8, GBP5, UNC13C, ZNF658, ZNF41, GHDC, MTFMT, SCN7A, NSRP1, HAVCR2, TNR, FAM13B, MYO15B, MAP1S, FAM184B, SEMA5B, PGK2, MATN2, MUC4, LIM2, GRIFIN, EFCAB5, INPP5J, DUSP16, OTOGL, TRIML1, SGO2, PIK3C2A, AHSG
Column: 41419_2019_1313_MOESM3_ESM.xlsx-Sheet1-Gene
Caption: DNA by using whole-exome sequencing. All the detailed results were listed in Supplementary Table **1**  Supplementary Table 1

Genes (20): TERT, SOX17, ATG7, PAX6, MSX1, KLF4, POU5F1, LIN28A, SOX2, MAP1LC3B, FOXA2, ATG12, GAPDH, NCAM1, AFP, GFAP, BECN1, NANOG, SMN1, ATG5
Column: 41419_2019_1313_MOESM1_ESM.docx-0-Gene
Caption: fibroblasts were isolated and expanded and their identities were confirmed by TE-7 staining (Fig. **S2a**)  Supplementary Information

Paper: PMC6362163
